Gene lists read by software from the paper's tables and supplementary files (Rummagene). Names were converted to human gene symbols, whatever the organism studied; row order is not kept.

Genes (654): ATRN, SLPI, PRKAR1A, MASP2, HBB, STC2, PRDX1, LYPD3, QSOX1, PSMA4, CST6, PAM, CD163, B3GNT8, MSTN, ENPEP, NEGR1, H2AZ2, BNC2, H6PD, THBS4, ATP5F1B, CPA4, LMNA, SERPIND1, LAMA2, AFM, MACF1, ACTG2, S100A8, ANG, ANGPTL3, SERPINC1, PFN1, NENF, AGA, NOTCH1, OSMR, MEGF8, SERPINB12, RGMA, PON1, F13B, PON3, COL6A3, SERPINB3, HBA1, LGALS7, C1QB, CKM, CD44, PGK1, C1orf56, SLC3A2, MYOC, APLP1, P4HB, CFHR4, DEFA3, BCHE, LRRC28, ZNF462, S100A7, ATP6V1E2, RECK, SPTBN2, KIAA1217, F12, APMAP, DAG1, FETUB, LAMP1, C4A, CFP, WDFY4, FUCA2, CCL14, SLC2A8, CNTN3, SPINK1, PKM, SERPINA1, F10, DSG1, PEPD, CA1, VNN1, GSR, F5, APOL1, CPN2, NPC2, ICOSLG, PLXDC2, PEAR1, MAN2A1, PCYOX1, APOH, NTM, ACAN, SLC25A33, MANBA, OLFM1, MB, IGDCC4, PROZ, CGB2, CR2, PPIAL4F, GSTO1, GSN, CHL1, B3GNT2, SAA1, IGFBP6, APOA4, ERAP2, ENG, CLU, ALPL, C9, SERPINF1, ALDOC, CALML5, AGRN, ITPRID2, CCDC40, HBD, GSDMA, PZP, CD34, GLDN, LYZ, HSPB1, TRIM33, C1QTNF4, CD5L, JUP, TTN, SERPING1, MARCO, CCL16, FCGR3B, PTPRS, AMBP, IL18BP, SIRPB1, PIP, TIMP2, EAPP, HSP90B1, SBSN, KRT6B, KRT1, UGP2, DPEP2, LMAN2, COLEC10, HP, C4BPB, PTGDS, NAGLU, ENO1, AGPS, ICAM3, PRG2, IGF1, S100A9, LDHA, SERPINA7, CNDP1, PTPRJ, C1QC, FGL2, XPNPEP2, GC, SSC5D, POF1B, CFI, PM20D1, LAMP2, B2M, F13A1, APOE, CAT, APOA1, MGP, SPARCL1, GKN1, PCYT1A, CLSTN1, CFHR3, VCL, ERP44, COMP, CCDC87, PF4, EGFR, PSMA6, CALM2, MINPP1, BLMH, FBN1, SOD3, HEG1, COL18A1, TMSB4X, HSPA6, PECAM1, CES1, TTC21B, TIE1, LYVE1, NCAM1, PRDX2, ABCC4, ALB, SAA2-SAA4, ADAMTS13, CRACDL, COL1A1, LCN2, SIRT3, APCS, MAN2A2, CTSS, CFD, SELL, HYOU1, VTN, ST6GALNAC1, GSS, CACNA2D1, CD59, GM2A, SPRR1B, HSP90AB1, NTRK2, LSAMP, CDHR5, RARRES2, FABP5, PSAP, CCDC126, PPP6R3, PLG, CSTA, CFHR2, ASCC1, CD99, F2, HPX, UBA52, GLIPR2, CAMP, MST1, CTSF, COL1A2, MBL2, FBP1, C5, AZGP1, C4BPA, ADAMTSL4, CILP2, BTD, MASP1, ANTKMT, PSMB3, GPLD1, CDH5, COL6A2, CHAD, SPINK5, FGL1, IGFBP2, KNG1, TFRC, DDT, COLEC11, FGG, FGB, PFKM, SERPINA10, PGLYRP2, PRH1, HSPA1L, CALR, KPRP, HSPA5, SOD2, VSIG4, PI16, PDLIM4, C3, SLC38A10, FCRL5, PTPRM, TGOLN2, ORM1, KRT2, NCOR2, CD109, FAH, ORM2, DPP4, SERPINA4, HLA-A, LILRA3, PODXL, C2CD3, GNPTG, HNF4A, ADGRG6, ERAP1, S100A14, LCN1, RPL37A, COL6A1, BZW1, FKBP15, ECM1, NECTIN1, BST1, TPM3, EXTL2, CTSZ, SERPINA11, IGFBP4, AOC3, SOD1, A2M, PSMA2, AHNAK, POSTN, GOT1, PTP4A1, APOA2, GRN, LPA, APOC3, CADM1, MERTK, ATF6B, TIMD4, ABI3BP, SPON1, PNP, DCD, AGT, NEO1, ZNF511-PRAP1, TXN, PTPRF, CD93, C8G, ADAT1, AMY2A, CCDC146, SPATA16, FAM20C, TFPI, MEGF10, IGFBP7, F7, FUCA1, PPP1R3G, C7, A2ML1, SPMIP6, KIT, CYCS, FGFR4, ACE, ALCAM, REG1A, RBP4, PRG4, FGA, APOC4, MANSC1, ROBO4, IGLL5, JCHAIN, CPN1, SCGB1A1, PPBP, PROC, MMP2, EXT1, LDHB, SYNE1, CTBS, APOC1, GPX3, ITIH4, PLXND1, JMJD1C, ANPEP, SERTAD4, UMOD, APOD, TCN1, LBP, IGFALS, CCDC57, GPNMB, PIK3IP1, POLK, CFH, F11, DSG2, ZNF385B, PRKCSH, ISLR, FGFR1, IL13RA1, LRP1, FABP1, TKT, MMRN1, GTF2IRD2, NRP1, VASN, HEXB, HPR, CDH13, ARG1, MET, CBLN4, HGFAC, APOB, PSMA1, CASP14, OIT3, BLTP1, DSC2, DSC1, CNTN4, IGFBP3, ADGRG4, INHBC, PSMB1, PPP2CB, TMPRSS6, ICAM1, SPP2, SNED1, PCDH18, RNASE1, CRELD1, MEGF9, NCCRP1, GOLM1, SERPINF2, CST3, RBMXL3, C6, ZNF219, NPTXR, LOC102723407, PCSK9, SERPINA6, FCGR3A, ARHGAP21, MSN, LCAT, LTF, TPI1, WNT6, MMRN2, SH3BGRL3, GAPDH, APOF, L1CAM, PPIA, PLS3, C8A, CRP, IL1RAP, PTPRZ1, SMPDL3A, LGALS3, DSP, GGCT, ADAMTSL2, PROCR, VTI1B, NOTCH3, HSPA8, MRC1, C2, LUM, MCAM, BASP1, CP, CNTN1, TNXB, MUC16, SPCS3, SIRPA, PLXNB2, CD55, FCN2, KLKB1, PLTP, TRIM3, SHBG, ITIH1, MRC2, FCGR2A, KHSRP, TGFBI, ENPP2, MSLN, CDSN, ARMH4, EIF2AK1, PEBP4, OR2T29, CCDC154, B4GAT1, VCAM1, MED24, CETP, LRG1, FCN3, FSTL1, C1RL, ASGR2, H3-3B, MPO, CLEC3B, CNGB3, KCNB2, ICAM2, EFEMP1, CR1L, KCNH4, IGF2R, C1QA, HABP2, PRCP, IGLL1, PVR, FBLN1, ITGB1, GGH, S100A11, SF3B1, ALDOB, QSOX2, CPB2, ADIPOQ, CTSD, KRT18, NOTCH2, NCAM2, SEMA4B, F9, ALDOA, LGALS3BP, HSPG2, HLA-C, ANXA1, CACNA1H, ANXA2, CFHR1, WFDC12, CRISP3, TTR, VWF, LOC102723996, SCNN1D, C1R, CHI3L1, ITIH2, RYR2, IL6ST, SELENBP1, ADARB1, TALDO1, SERPINA5, CNTFR, TF, PSMB6, FCGR2C, IGFBP5, FCGBP, DBH, COX10, FAP, SCARF2, ITIH3, CD248, CRHBP, LTA4H, CD14, TGM1, HRG, CRTAC1, GOT1L1, TTLL5, IGF2, CTSB, CDH2, LAMB1, ART3, SASH1, AHSG, ADA2, PIGR, PCOLCE, MAN1A1, PGAM2, CFHR5, NRCAM, BLVRB, CA2, RNASE4, PROS1, PKP1, ZNF385A, CEACAM1, OGN, CSF1R, SELENOP, SERPINA3, FLT4, C1S, LUC7L, GP1BA, ADGRL4, TGM3, TIMP1, IL6R, LCP1, AMY2B, CPQ, INHBE, APOM, RTN4RL2, TNC, A1BG, PTPRC, SEMA7A, FTL, ACTG1, PTPRG, ADGRF5, OAF, COL19A1, FN1, C8B
Column: bsr20190537_Supp1.xlsx-Sheet1-Protein_name

Paper: PMC6522807
